Source: Rummagene, which extracts columns of genes from supplementary tables. Genes are given as human symbols even where the study used another organism, and not in the table's order.

Genes (622): ABCA2, ABCA8, ACHE, ACP2, ADAM10, ADAM12, ADAM17, ADAM22, ADAM9, ADAMTS15, ADAMTS3, ADAMTS4, ADAMTS9, ADGRA3, ADGRG1, ADGRL2, ADGRL3, AEBP1, AGRN, AGT, ALCAM, AMIGO1, ANGPT1, ANGPTL1, ANGPTL2, ANGPTL4, ANO6, APLP1, APLP2, APMAP, APOD, ARSB, ARSD, ARSK, ASAH1, ASPH, ASTN1, ATF6, ATF6B, ATG9A, ATP1B1, ATP1B2, ATP1B3, ATP6AP1, ATP6V0A2, ATRN, B3GALNT1, B3GAT1, B3GNT2, B3GNT5, B4GALT3, B4GALT5, B4GALT6, B4GAT1, BCAM, BCAN, BCHE, BMP1, BMP7, BOC, BPNT2, BSG, BST2, BTD, C1RL, CA11, CADM1, CADM2, CADM4, CALCRL, CALU, CANT1, CASD1, CCDC126, CCDC80, CCN4, CD109, CD180, CD200, CD276, CD44, CD47, CD58, CD63, CD68, CD70, CD74, CDC50A, CDH11, CDH2, CDH4, CDHR1, CELSR1, CELSR2, CEMIP2, CERS2, CERS6, CFI, CHADL, CHPF, CHPF2, CHRDL1, CHST10, CHST11, CHST12, CHST7, CHSY3, CILP, CLCN5, CLIC1, CLN5, CLPTM1, CLPTM1L, CLTC, CLU, CNN3, CNNM4, CNPY3, CNTNAP1, COL12A1, COL16A1, COL1A1, COL2A1, COL5A2, COL5A3, COL6A1, COL6A2, COL6A3, COLGALT1, COLGALT2, CPD, CPE, CPM, CPQ, CPVL, CRB2, CREB3, CREG1, CRTAP, CSF1, CSPG4, CSPG5, CTSA, CTSC, CTSD, CTSF, CTSL, CTSV, DCHS1, DISP2, DKK3, DNASE2, DNER, DPP4, DPP6, DPP7, DPY19L4, DSEL, ECE1, ECM1, EDEM1, EDEM3, EFCAB14, EFNB3, EGFR, EMC1, EMC10, EMILIN1, EMILIN2, EMP3, ENTPD5, EOGT, EPHA3, EPHA5, EPHB3, ERAP1, ERAP2, ERBB4, ERGIC2, ERMP1, ERO1A, ERO1B, EXT1, EXTL3, F11R, F2R, F3, FAM174A, FAM20C, FAM234A, FAM234B, FAP, FAS, FAT1, FAT3, FBN1, FCGRT, FGFRL1, FICD, FKBP10, FKBP14, FKBP7, FKBP9, FKRP, FKTN, FLT3LG, FMOD, FN1, FOLH1, FOXRED2, FRAS1, FREM2, FSTL1, FTH1, FUCA2, GAA, GALNS, GALNT1, GALNT10, GALNT18, GANAB, GAPDH, GBA1, GCNT1, GDE1, GDF15, GGCX, GGT7, GINM1, GLA, GLB1, GLG1, GLRB, GLT8D1, GNPTAB, GNPTG, GNS, GOLIM4, GOLM1, GOLM2, GPC1, GPNMB, GPR107, GPR37, GRIA2, GRIA4, GRIK3, GRN, GUSB, GXYLT1, HEG1, HEPACAM, HEXB, HFE, HGSNAT, HHIP, HLA-A, HLA-B, HLA-C, HLA-DRA, HLA-DRB1, HLA-DRB5, HP, HPSE, HPX, HS2ST1, HS3ST1, HS6ST1, HSPA13, HYAL2, HYOU1, ICAM1, ICAM5, IDS, IDUA, IFNAR1, IGDCC4, IGF1R, IGF2R, IGFBP3, IGSF3, IGSF8, IKBIP, IL17RD, IL6ST, INHBE, ITGA11, ITGA2, ITGA3, ITGA5, ITGA6, ITGA7, ITGAV, ITGB1, ITGB5, ITGB8, ITM2B, ITPR1, ITPRIP, JAG1, JAM2, JAM3, KCNE4, KIAA0319L, KIRREL1, L1CAM, LAMA1, LAMA2, LAMA4, LAMA5, LAMB1, LAMB2, LAMC1, LAMP1, LAMP2, LDLR, LEMD2, LFNG, LGALS3BP, LGI2, LGMN, LIFR, LIPA, LIPC, LIPG, LMAN2, LMAN2L, LMBRD1, LNPEP, LRIG1, LRP1, LRP1B, LRP4, LRP8, LRPAP1, LRRC8A, LRRC8B, LRRK1, LRRN3, LRRN4CL, LSAMP, LTBP1, LTBP4, M6PR, MAGT1, MAN2A1, MAN2A2, MAN2B1, MAN2B2, MARCKS, MBTPS1, MCOLN1, MEGF8, MERTK, MFAP4, MFGE8, MIA3, MINPP1, MPZL1, MRC2, MYORG, NAAA, NAALADL2, NAGA, NAGLU, NAXD, NCAM1, NCAN, NCEH1, NCLN, NCSTN, NDST1, NDST2, NECTIN3, NEMP1, NEO1, NHLRC3, NKAIN3, NOP56, NPC1, NPC2, NPTN, NPTX1, NPTXR, NRCAM, NRP1, NT5E, NTRK2, NTRK3, NUDCD2, NUP210, OLFM1, OLFM2, OLFML2B, OLFML3, OSMR, OSTM1, P2RX4, P2RX7, P3H1, P3H4, P4HA1, P4HA2, P4HTM, PACC1, PBXIP1, PCDH1, PCDH17, PCDH19, PCDHB7, PCDHGA9, PCDHGB7, PCDHGC3, PCYOX1, PDGFC, PDGFRA, PDGFRL, PGAP1, PGAP3, PGLYRP2, PIEZO1, PIGT, PLA2G15, PLA2G3, PLAT, PLBD2, PLD3, PLD5, PLOD1, PLOD2, PLOD3, PLPP2, PLPP3, PLTP, PLXNA1, PLXNA3, PLXNA4, PLXNB1, PLXNB2, PLXNB3, PNPLA6, PODXL, PODXL2, POFUT1, POFUT2, POFUT4, POGLUT1, POGLUT3, POMGNT2, POMT1, PON2, POSTN, PPIA, PPIB, PPIC, PPT1, PRCP, PRNP, PROM1, PRSS23, PSAP, PTGFRN, PTK7, PTPRA, PTPRF, PTPRJ, PTPRK, PTPRS, PTPRZ1, PVR, PXDN, PXYLP1, QSOX2, RAB2A, RAB5C, RCN1, RCN3, RDH11, RNASET2, ROBO1, RPN1, RTN4R, S1PR3, SCAP, SCARB2, SDK2, SEL1L, SEMA3A, SEMA4B, SEMA4C, SEMA4D, SEMA5A, SERINC3, SERPINE2, SERPINF1, SERPINI1, SEZ6L, SEZ6L2, SGCE, SGSH, SIAE, SIL1, SLC11A2, SLC12A2, SLC12A9, SLC15A2, SLC15A4, SLC1A3, SLC1A4, SLC24A3, SLC2A1, SLC2A13, SLC36A4, SLC39A10, SLC39A14, SLC39A6, SLC3A2, SLC44A1, SLC44A2, SLC4A7, SLC5A3, SLC7A1, SLC9A7, SLC9D1, SLCO3A1, SLCO4A1, SLIT1, SLITRK3, SOD3, SORD, SORL1, SORT1, SOX2, SPARC, SPARCL1, SPPL2A, SPPL2B, SSR1, SSR2, ST3GAL1, ST3GAL2, ST3GAL4, ST3GAL6, ST8SIA5, STIM1, STIMATE, STS, STT3B, SUCO, SULF2, SUMF1, SUN1, SUN2, SV2A, SYPL1, TCTN1, TENM2, TENM3, TENM4, TF, TFPI2, TFRC, TGFB1, TGFB2, TGFB3, THBS1, THBS2, THBS3, THSD1, THY1, TIMP1, TLR3, TM2D1, TM2D3, TM9SF1, TM9SF3, TMED4, TMED7, TMED9, TMEM106B, TMEM131, TMEM132A, TMEM158, TMEM181, TMEM231, TMEM245, TMEM248, TMEM25, TMEM259, TMEM87A, TMEM87B, TMEM9, TMEM9B, TMTC3, TMTC4, TMX3, TNC, TNFRSF1A, TNFRSF21, TNN, TOR1AIP2, TOR1B, TPBG, TPP1, TPST2, TRIL, TSPAN11, TSPAN19, TSPAN3, TSPAN6, TTC17, TTYH3, TXNDC11, TXNDC15, TYRO3, UBA1, UGGT1, UST, VCAN, VDAC1, VIM, YIPF3
Column: 41586_2026_10641_MOESM6_ESM.xlsx-ED_Fig1B-gene_name

Paper: PMC13518245
